Paper: PMC8149214
Gene lists read by software from the paper's tables and supplementary files (Rummagene). Names were converted to human gene symbols, whatever the organism studied; row order is not kept.

Column: dmso-14-2255.nxml--Primer
Caption: then 95°C for 30 sec. The primer sequences for qRT-PCR analysis are shown in **Table 2**  Primer Sequences Used for qRT-PCRITGB1GRB2FN1ITGB3FZD10FGFR1GAPDH
Genes (6): FGFR1, FN1, FZD10, GRB2, ITGB1, ITGB3

Column: dmso-14-2255.nxml--Genes
Caption: then 95°C for 30 sec. The primer sequences for qRT-PCR analysis are shown in **Table 2**  Primer Sequences Used for qRT-PCRITGB1GRB2FN1ITGB3FZD10FGFR1GAPDH
Genes (7): FGFR1, FN1, FZD10, GAPDH, GRB2, ITGB1, ITGB3
